Paper: PMC13295013
Gene lists read by software from the paper's tables and supplementary files (Rummagene). Names were converted to human gene symbols, whatever the organism studied; row order is not kept.

Column: 41589_2026_2212_MOESM4_ESM.xlsx-Supplementary_Table_2-GENE_NAME
Genes (281): GSK3A, PAK2, CDK16, IPMK, EPHA3, MARK2, MYLK2, FLT4, IP6K1, CHUK, PRKAA2, ABL1, HIPK4, NEK3, EPHA5, SMG1, NTRK2, MAP3K6, PIP4K2C, MERTK, BUB1, TLK1, PI4KB, ROCK2, PIK3C2A, JAK1, EPHA1, EIF2AK1, PRKG1, FRK, CSF1R, ACAD11, CDK11B, FGFR1, TESK1, MAP3K10, HIPK1, FN3KRP, PIK3C3, MAPK3, RIPK1, FGR, BMPR1B, MAPK11, FYN, ITK, MAP3K20, TTK, SCYL2, MAP3K11, RIPK2, EPHA6, ATR, NEK1, STK38, RAF1, YES1, TGFBR1, LYN, AURKA, MAP4K3, MAPK1, CAMK2G, JAK2, NEK7, PAK4, MAPK8, PIKFYVE, MAPKAPK5, IRAK4, IKBKB, SLK, BMX, TAOK2, MAP2K5, LIMK2, ULK1, ULK3, ADCK1, EPHB4, GSK3B, IRAK1, ACVR1B, AKT2, DDR1, PRP4K, IRAK3, BMP2K, DYRK2, TAOK1, MELK, MKNK1, MAP2K2, ADCK2, CDK5, MARK1, PKMYT1, MAP3K2, ATM, EPHB3, STK17B, STK4, MAP3K3, CLK2, ADCK5, PLK4, MASTL, MAP2K6, CSNK1D, MST1R, PDIK1L, IKBKE, COQ8B, EPHA7, FGFR2, MAP3K1, CDC42BPB, CDK8, PTK2B, PKN1, SGK2, ROCK1, CIT, PIP4K2A, PTK2, MET, CASK, VRK2, CAMK1D, TRRAP, RPS6KB1, JAK3, NEK6, DYRK1A, GRK6, SIK3, SRPK1, EPHB1, PLK1, EPHA2, RPS6KA3, CLK3, NEK4, MAPK6, TYK2, STK24, SRC, TP53RK, NUAK2, ACVR1, MAP4K4, PI4KA, BLK, RPS6KA4, EGFR, PKN2, BMPR2, MAP3K12, STK26, PRKACA, MKNK2, TLK2, CSNK2A2, STK16, BRSK2, PRKDC, IGF1R, RPS6KA6, HIPK2, MAPK9, BTK, AXL, STK38L, FGFR3, TGFBR2, MAP2K1, COQ8A, BRAF, CSNK1E, MAP3K5, SGK3, PHKG2, NUAK1, AURKB, PRKAA1, ILK, STK33, WHR1, NEK9, TYRO3, ACAD10, SCYL1, MAP3K21, CDK9, FES, GAK, EIF2AK2, PI4K2A, TESK2, KIT, MAPK15, PDPK1, EPHA4, LATS2, CHEK1, STK39, ARAF, WEE1, LCK, MAP2K7, MAST3, CDK14, SYK, CSNK2A1, CAMK2B, MINK1, MARK3, SIK2, INSR, PRKCQ, RPS6KA1, CAMK2D, HCK, CSNK1A1, BMPR1A, PIP5K1A, TEC, STK36, TBK1, STK25, PI4K2B, PIK3R4, STK17A, RPS6KA2, EPHB2, CAMKK1, CDK2, LIMK1, MAP4K5, PRKD3, CSK, STK3, TNK2, DDR2, RIOK2, MAP3K7, TNIK, CDK4, MARK4, GRK7, LATS1, CAMKK2, MAP3K4, CHEK2, RPS6KA5, MAP4K2, PIP4K2B, ABL2, MTOR, FER, CLK1, MAPK14, CDK7, LRRK2, WNK1, PKN3, PRKX, CDC42BPA, STK10, ACVR2A, CDC7, CDK1, BUB1B, CDK10, MAP2K4, CDK17, AAK1, NEK2, CDK12, CAMK1, MAP3K9

Column: 41589_2026_2212_MOESM5_ESM.xlsx-imputed_data-T_Gene_names
Genes (685): ACOX1, RPS28, RABGGTB, MMS19, TUBA1B, CLTC, TOMM20, EIF6, EWSR1, TIMM50, PADI2, MAPK9, OGFR, DDX1, DYNLL2, RCC2, PHGDH, ELOVL5, SERPINB12, PSMC4, PRMT1, KHDRBS1, LRPPRC, CSDE1, PFDN5, GDA, NDUFB9, TBCD, TNPO1, TXNRD1, UMAD1, HLTF, ACAT1, GNB1, DYNLL1, DCPS, RPL18, HDHD3, CHCHD6, AGL, PPME1, QRICH1, PRDX4, SMC1A, ASRGL1, GEMIN5, CALCOCO2, HNRNPF, RPS12, RPL8, ALDH9A1, FAM120A, TRAF7, YBX1, NUP155, RPS27, RPS27L, ACTG1, ASL, MT-ATP8, NIT1, PDCD6IP, IMPDH2, DDX6, VPS37B, BABAM1, PKM, RHOF, GLRX, THNSL1, PRKDC, ITCH, PARK7, MAPK8, DNAJA2, C1QBP, PFDN2, FLAD1, PGLS, BAIAP2L1, RPN2, NASP, PSMB7, MCMBP, SDHA, MYH9, HSP90AA1, ARFIP1, NUDT16L1, PLIN3, FXR1, SEH1L, PDE6D, RPN1, PRDX3, CAPZA1, AIP, GTF3C4, HSD17B10, STK3, YTHDF1, SLC25A17, PPM1G, MVB12A, CSE1L, SSBP1, SLC3A2, PLAA, EPHB2, ELOB, GATD3, ECI2, ATP5F1B, IARS1, MTOR, PCBP2, DHX15, RPL19, ANXA1, PYGL, TRAP1, CTNNA1, KPNA2, BAG4, EIF4E, ZC3HAV1L, CDK5, IMPA1, RPS21, GGA1, HSDL1, GBE1, CTPS1, FAM168B, FER1L6, ATP5F1A, ATP5MK, VDAC3, SGPL1, PDCD6, EPHB3, CSTF1, SRP14, FTO, ADRM1, PITHD1, YWHAZ, GPX4, SLC16A3, ALDH1B1, PEF1, UBXN1, RBBP7, SEC23IP, NUDT12, UGDH, NEXN, VAPA, ACAA1, PDP1, S100A10, CAPN2, SPAG7, TUBB4B, METTL26, HSP90AB1, CCT2, MTHFD1L, PHB2, OGA, VBP1, ACTBL2, PYCR3, GSR, PATJ, NUP205, GSTP1, ALYREF, OPA1, MTHFD2, MCM3, IPO7, HSPA9, GPD2, AGPAT5, KHSRP, RNF20, ASNS, GANAB, SLC25A22, HIP1R, AARS1, FASN, CHUK, NAP1L1, TRIR, TMPO, ACAD9, SLC25A3, NPM1, SFN, MTCH2, NLE1, PELO, STK39, EPHX2, ITPA, FLNB, DNAH2, MBOAT7, YLPM1, GAPDH, AKAP8L, CUL3, TUBB3, PAICS, EEF1G, DCP1A, NTMT1, ALDH3A2, RNGTT, CNN2, DGLUCY, HSPA8, GCAT, COX17, SLC25A5, ATP6V1A, XRCC6, CUL1, ALDH2, HSPB1, TAF15, EEF1B2, NDC1, ATE1, PXN, RPL6, UBE2M, PTBP3, ELOC, HSP90B1, PFKM, RIMOC1, PTMA, SEC61G, GRB2, EMD, AHCY, PRDX2, FADD, PSME1, DARS1, ERO1A, EPDR1, SERPINB9, IVNS1ABP, LYPLA1, PDIA4, PRDX6, NAA10, PCMT1, AGPS, EIF4A1, TARDBP, P4HB, ACTR2, UBAP2, RPS8, DAZAP1, FARSB, CCT5, TK1, RACK1, MAPK3, MAP2K1, SLIRP, BAX, UBE3C, PRDX1, HAT1, RPL38, VARS1, PI4KA, GAN, DYNC1H1, CCT6A, TSLIG3B, VARS2, SEC24C, GALE, NQO2, MCM7, PKP3, ITSN2, CARM1, AURKA, EPHA2, NDUFA5, RBM25, RPL10A, RTRAF, UBE4A, PSME2, U2AF2, CSTB, RPL11, TLN1, PDIA3, PPA1, CMBL, ATP5F1C, NUP93, MVD, PPP2R2A, HDGF, MAPK1, AP3S1, IPO11, EEF2, RIPK2, TCP1, COX5B, MAPK1IP1L, DCTPP1, DNAJA1, HSPD1, S100A14, STK10, YRDC, GPHN, SEC24B, PPP2R1A, LMNA, HNRNPH1, RPL23, NUBP2, TWF2, SERPINH1, SNUPN, PDS5A, VPS37C, ARL1, RFK, PSMB1, IKBKG, EEF1D, ALDH18A1, CYB5B, MTAP, ZNF248, AKAP12, ITGB4, SMAD2, STOML2, TRIM72, ALDH1A3, PCID2, CAND1, HNRNPA3, HNRNPH2, MAT2A, NDUFA10, CFL1, USP5, TUFM, FAM168A, TIPRL, PTK2, BUB3, MCM5, RPS3, RPL27A, RAB14, UBE2V1, EEF1A2, DNAAF5, LRRC47, GPX1, TBCB, FUBP3, LYPLA2, NONO, HNRNPUL1, MTCH1, PLPBP, PFKL, SEC23A, S100A9, TRANK1, GAK, TECR, SERBP1, RUVBL1, RPS7, CHEK1, UBA1, SEC61B, CPOX, CPNE1, PFKP, PARP16, PRPSAP1, ACOT8, MYOF, HACD3, APEH, ISYNA1, SACK1H, CTTN, IQGAP1, MAPK14, RTCB, SKP1, RPS11, ANXA6, RFC3, GIGYF2, SERPINB1, TRIM5, STT3A, LAMB3, TNPO3, VWA8, SERPINB6, NUDC, IMMT, GART, CAPZB, KPNB1, RARS1, SEC24A, RPS5, COMT, STRAP, SURF4, ZSCAN5A, XTBD1, WBP4, PECR, EPRS1, RPL12, LIN7C, TRPM7, HBB, DCK, ACSF3, CPSF6, GMPS, NPM3, PGM3, ACLY, LPCAT3, RNMT, RPS18, MINDY3, EPHA1, RPS20, NUP62, TFG, VAPB, XPO1, ATP2A2, HDAC8, ARL6IP4, TSG101, RPL4, LRSAM1, CCT3, MAP2K3, RAF1, IDH3B, DTX2, JUP, RPL3, EPHB4, CNN3, ACBD3, SEC16A, LENG8, SLC16A1, DDX17, LANCL1, GSK3B, ACP1, UGGT1, SUGT1, PPIA, CELF1, SLC25A1, HNRNPD, YWHAE, TUBB, RAMAC, TNPO2, DCXR, WBP2, PCBP1, HIGD2A, MAP4, S100A6, BMP2K, SLC1A5, RPL5, LGALS3BP, SLC25A10, NDRG1, BRAF, RAB5C, CBR4, HNRNPL, CPNE7, YWHAG, DNPEP, PSMD9, PTBP1, SDHB, OTUB1, UQCRC2, IPO5, XRCC5, MTPN, CARS1, YWHAQ, YWHAB, CTNND1, HMOX2, RPS3A, RPLP2, OLA1, NOSIP, MCCC2, GLRX3, ACOT9, ESRP1, QPCTL, ANXA7, FN3KRP, NT5DC1, GCN1, HPRT1, ACSL5, RRM1, SF1, PLA2G6, SRM, RAN, CIAO2B, DDX5, PDIA6, TUBB4A, PEX11B, AIMP1, NUCLEOLIN, RPL35, ADAR, NHLRC2, MYL6, SLC7A5, CRKL, ATXN2L, SNX9, AP2A1, SRPRA, LGALS1, HNRNPK, ZW10, CCT7, MIF, PFN2, NT5DC2, RPS2, SEC23B, ISOC2, RPL29, HSPH1, DNAJA3, LAMC2, C12orf57, PGAM5, HSPA5, PYGB, DNAH17, TTLL12, SYNCRIP, GLO1, HSD17B12, MAGED2, AIMP2, TUBB6, ECHS1, SLC25A11, SMPD4, PANK4, SNRPD1, IBA57, C8orf82, PLEC, LDHB, RPL7A, ACTB, FARSA, NAP1L4, B2M, CLUH, CCT8, DENR, VDAC2, DSP, CSRP2, SARS2, EFHD2, MEMO1, HSDL2, USP3, SEC24D, NFKB2, CBX3, CPT1A, DDR1, TRIM47, STARD7, NDUFAF6, CAD, ACACA, NCKIPSD, TPP2, GDPD1, SLK, GALK1, UBAP2L, PSMA6, RPS6KA1, GLRX5, DSTN, PM20D2, EPPK1, FLNA, KCNK10, SOAT1, VPS37A, CAMK2D, MTHFD1, SRP72, SCAMP3, ANP32A, ACAT2, CCT4, USO1, GSTK1, CPNE3, PTMS, PDXK, NACA, PPA2, SLFN5, ARFGAP1, RPLP1, SPR, NUP188, FECH, CHORDC1, PTGES3, TXN, RAPGEF6, WDR45B, RBX1, ARFIP2, GLUL, AKAP8, NAMPT, SMAD3, G6PD, KARS1, ENO1, HNRNPM, GGCT, RPL15, ARF4, HMGCL, ACOT7, WARS1, PFN1, PHB1, IPO9
